Source: Rummagene, which extracts columns of genes from supplementary tables. Genes are given as human symbols even where the study used another organism, and not in the table's order.

Genes (22): ABCC8, EIF2AK3, FOXP3, GATA4, GATA6, GCK, GLIS3, HNF1B, IER3IP1, INS, KCNJ11, MNX1, NEUROD1, NEUROG3, NKX2-2, PDX1, PLAGL1, PTF1A, RFX6, SLC19A2, SLC2A2, ZFP57
Column: dmso-15-1785.nxml--Gene
Caption: to aggregate in numerous subcellular compartments, causing endoplasmic reticulum (ER) stress and beta-cell death.37 **Table 2**  Monogenic Causes of Neonatal Diabetes MellitusKCNJ11ABCC8PLAGL1INSGATA6EIF2AK3GCKPTF1AFOXP3ZFP57GLIS3PDX1SLC2A2SLC19A2GATA4NEUROD1NEUROG3NKX2-2RFX6IER3IP1MNX1HNF1B

Paper: PMC9199525
